Source: Rummagene, which extracts columns of genes from supplementary tables. Genes are given as human symbols even where the study used another organism, and not in the table's order.

Genes (5): BAG6 C6orf47 CLIC1 GPANK1 MSH5
Column: plants-10-00604.nxml--Unnamed_8
Caption: results are in accordance with AMMI selection of wheat genotypes across the testing environments (**Table 14**)  Table of first AMMI selections per environment8G1G5G8G7

Paper: PMC8004856
